Paper: PMC10923901
Source: Rummagene, which extracts columns of genes from supplementary tables. Genes are given as human symbols even where the study used another organism, and not in the table's order.

Column: 41418_2024_1267_MOESM13_ESM.xls-Epcam_low_signature-Supplementary_Table_S1_List_of_genes_encompassed_in_the_EpCAMlo_signature_obtained_from_the_OV90_and_CAOV3_RNAseq_analysis
Genes (188): ITGB3 KRTCAP3 RYR1 INSIG1 PKP3 MYBPC2 ACOT11 ST14 SP6 SNAI2 EPPK1 PRSS8 RUNX1T1 BDNF OVOL2 NCAM1 KDF1 HOOK1 ADAM11 RELN AP1M2 SOWAHB H2BC4 C1orf116 ELMO3 HRH1 SGPP2 ADAMTS12 IL18R1 RIPK4 GDF7 KCNJ12 TRABD2B DACH1 MYO5C LAMC2 TNNC1 LAMB3 TFPI2 CACNG4 TJP3 ERICH5 C1orf210 UNC5B KIF26A RASL10B CAPN13 F11R IQANK1 RGS6 LRP2 PLPPR4 NPNT HPN GRB7 KIT SPINT2 ITGB4 BIK DYSF ARHGAP8 CD3G DGKK CLDN9 EPHA1 OTOGL MFSD6L EMP1 AFAP1L2 TMC4 TRIM17 P2RY6 ST8SIA4 CLDN7 ZEB1 PIK3R5 CDC42BPG TNFRSF25 ELOVL7 SCARF1 KBTBD11 MKRN2OS AMIGO2 TMPRSS4 GLB1L2 UCN2 RUNX2 PRDM8 PTGS2 WNT10A DTX4 PLEKHH1 DCDC2 PRRX2 BICDL2 FAM20A MVK IL6 F2R PCDHB15 FA2H ISLR2 RBM24 PID1 TNS4 ADGRA2 SLCO4C1 LLGL2 UPK1B PLEKHD1 TYRP1 CRISPLD2 COL17A1 EDIL3 HTRA3 LAMA3 TFCP2L1 GJB2 CDS1 LRRN4 ESR1 PPL LAMA4 HS3ST3B1 PEAR1 ITGB6 ESRP1 TNNI1 ID1 SSC4D IL22RA1 TMEM200C DENND1C SUSD2 MTARC1 TMEM125 AKAP12 NAV3 MUC4 MARVELD3 EPCAM SLC34A2 MSMO1 RAB11FIP4 DQX1 C6orf132 IGSF10 TMEM26 LAD1 ARHGDIB ARK2C IL7R IRF6 SERINC2 NLRP1 MYO1D SCNN1A MST1R SERPINA1 TRIM9 RAB17 COL16A1 S100A14 PRRG2 F2RL2 SPINT1 PDE2A MYO10 ABCA9 B3GNT3 PRSS22 CDH1 RTN4R MAPK13 SACK1B RHOD PRSS16 GNG2 VIM CRB3 ZEB2 KRT19 STC1 BSPRY WWC1 FBXO2 ACKR1 PATJ

Column: 41418_2024_1267_MOESM13_ESM.xls-Epcam_low_signature-Unnamed_1
Genes (187): TMC4 RHOD TFCP2L1 GLB1L2 AP1M2 DGKK PDE2A EPCAM ARHGAP8 TMPRSS4 SACK1B SP6 SERINC2 HS3ST3B1 VIM IRF6 SSC4D MAPK13 HPN ZEB2 CDC42BPG KIF26A TFPI2 WWC1 GJB2 B3GNT3 IL7R FBXO2 DACH1 SOWAHB C1orf116 UCN2 ITGB4 CDH1 LAMA4 ADAM11 PRRX2 P2RY6 BDNF MSMO1 PLEKHD1 PRDM8 LAMA3 ELMO3 PTGS2 CACNG4 IGSF10 WNT10A CDS1 PLEKHH1 RELN ELOVL7 LLGL2 UPK1B SNAI2 MST1R IL18R1 RTN4R CRISPLD2 C6orf132 ERICH5 PATJ OTOGL BIK CAPN13 ESR1 MUC4 UNC5B PCDHB15 ST14 TRIM17 RIPK4 PRSS22 DCDC2 ITGB6 TYRP1 INSIG1 LAD1 TNNI1 TMEM26 DQX1 PRRG2 DENND1C TMEM125 H2BC4 FAM20A LAMC2 IQANK1 NCAM1 OVOL2 IL22RA1 EPHA1 EMP1 GNG2 FA2H RBM24 LAMB3 S100A14 SLC34A2 GDF7 KRT19 PEAR1 MYO10 KIT NLRP1 KRTCAP3 PRSS16 PID1 PIK3R5 NAV3 ZEB1 GRB7 ARHGDIB AFAP1L2 LRRN4 AMIGO2 HTRA3 AKAP12 ST8SIA4 RASL10B DTX4 TNNC1 COL16A1 CRB3 F2R MFSD6L HRH1 CLDN7 MYBPC2 KCNJ12 RGS6 LRP2 HOOK1 TRIM9 CLDN9 COL17A1 PRSS8 SERPINA1 BICDL2 STC1 PPL ISLR2 RAB17 MVK RUNX1T1 RUNX2 ACKR1 ABCA9 TRABD2B TNFRSF25 MARVELD3 PLPPR4 IL6 ESRP1 ARK2C SPINT2 SCNN1A MKRN2OS ACOT11 BSPRY RYR1 ITGB3 ADAMTS12 KDF1 SCARF1 TNS4 RAB11FIP4 PKP3 CD3G TMEM200C SGPP2 ADGRA2 MYO5C NPNT SUSD2 MTARC1 F11R SPINT1 EPPK1 EDIL3 C1orf210 F2RL2 MYO1D SLCO4C1 DYSF TJP3 KBTBD11

Column: 41418_2024_1267_MOESM14_ESM.xls-OV90_AS_diffpsi0_1_with_event_t-Unnamed_2
Genes (1844): JAML ITGB1BP1 PCM1 SHMT2 FASTK ZNF3 PRPF31 MYEOV CLGN FBXW8 HMGA1 PRR4 FAM120B CBY1 GJB1 FBXO42 POLR1C CCDC126 MPG BPTF ZNF146 ARF5 FBXL19 SUPT7L PUSL1 PACC1 PRRC2B CEP192 UBP1 PSMC5 PPIL2 SRP19 SMARCD3 IMMP1L EIF2B4 AKTIP TEX264 MUTYH FAM13A AK1 BAZ2B ST6GAL1 PTK2 MRE11 ALDH7A1 NUP54 FCHSD2 NIFK BCL2L12 PPP4R3A ODF2L RECQL KRTCAP2 PACRGL EOLA2 DESI2 SYNE1 TCF4 PDE4A NFIA EEF1D TIMM50 DNMT3B TRPV6 ZNF263 CHCHD7 SAXO6 BCL2L13 RABL2B CIRBP FBXW9 NOP16 PSMD4 IMP4 RNF167 SLC12A4 TMEM54 RBM38 VPS29 C19orf12 PHF2 ASTE1 MTCH1 SEC22C NDUFS2 RPS6KA4 METTL3 PCYT2 SAP30L FKRP ABHD11 FBXL5 SLC2A11 TMEM156 ATR MBNL3 TIMM23B TRIM41 ETFDH HLCS DENND5A WWC3 C2CD3 PHKB MATCAP1 ADIPOR2 BICDL1 MTMR12 NDUFS3 VRK3 NHLRC3 POLG RO60 PBLD NRG4 HDHD2 PGAP2 COPS8 RBM4B ATXN7L2 SFXN2 SNRPA1 TRIP10 BSG PRDM10 DNAJB6 ZNF76 ERAL1 RPS15 ALAS1 CTBP2 CYB5B TEAD4 ZMIZ2 PSMC3IP RALGAPA2 RBM7 MID1 DPF2 ANKRD10 MCM8 MTFR1 NT5C3A SPAG5 FBXL12 ALKBH2 CX3CL1 KATNIP FANCA SMC6 SNAP23 SDR39U1 CNOT2 PPP1R12B SEC24B FTH1 TMEM11 SAC3D1 ENO1 YARS1 IFRD2 PRKAB2 C12orf76 TPM1 CC2D1B C5orf34 ADISSP IFNLR1 FMNL3 DDX50 HDDC2 SAE1 NR5A2 DPAGT1 SULF2 FUS CLPTM1L EDA TBC1D25 PGBD2 TRAPPC6B METTL22 CTDSPL KDM5C C11orf24 NFS1 CEP164 RPL26 PTGES3 OAT LRRC14 PREPL CEACAM5 SIMC1 ME2 DHX40 SQLE ZNF529 GRHPR FBL CTNS NEDD4L RPUSD3 ZNF506 LIPA WIPI1 PPP1R12A APEX1 GCH1 DPH1 TM7SF2 MRPL52 TOM1L1 PTCD3 DNAJC27 PLSCR3 EIF2B5 GPR137B PSPH LYPLAL1 BPHL ACAT2 TRMT1L GPS2 NPLOC4 GATA4 GTF2IRD2B KANK1 TAF2 DNALI1 SRSF10 MON1A LGMN FOXP4 FBXW11 RALB INPP4A ZFHX4 NKTR ATRIP TAB1 RSU1 VIM THRA NBN CAMKK2 DMAC2 MIS18BP1 GPAT4 STRN4 SLC25A39 APTX HNRNPA1 HAAO DHRS4L2 EHD2 ARL6IP4 NTMT1 BABAM1 YIF1B VRK1 GNAI2 DLG1 ZMYM2 ZNF468 EIF1 CSTF2 FCSK ARFGAP1 PCID2 IGBP1 ARFRP1 HELZ ARF4 DECR1 LSM12 NCAPH JMJD8 MEAK7 IFT38 CUTC LONP1 ZBTB24 RPS2 TRPT1 DHX33 SUOX AGPAT3 PARPBP ATP13A1 STXBP2 MPPE1 RBM45 NPRL3 TRIR TSSC4 POLD1 NSDHL AMD1 ACTR3B INO80E WRAP73 GADD45B LY6E TMEM63A PDLIM7 TASOR2 ARL6IP6 COBL BCL2L11 TSEN15 FEZ2 RNF121 YIPF4 TFAP4 SUPT20H MINK1 PRP4K IP6K2 CBS SEMA6D RWDD1 NUBP2 KLC2 ELP6 RPE SPIRE2 ZNF765 F3 ZNF619 SAP130 CMTM8 ZKSCAN3 TRIM33 ARL16 UQCC6 E4F1 COMMD4 ATXN2L POLL SLC43A1 TPRKB NCALD MAPKAPK3 MSR1 ARHGEF11 PSMG4 RAN DLST EP400 NRAP NFYB MZF1 CSF1R IGSF3 METTL5 SLC25A37 TMEM208 GATAD2A WDR25 EPB41 APOC1 TSEN2 ZNF431 EML3 G2E3 USP28 ORMDL1 MIMS1 BCAR3 SH3TC1 CALHM2 NISCH ZNF250 RILPL1 LCP1 AP3D1 EXOSC8 DET1 PAX6 LSM14B POLH ANKIB1 SIRT2 LARP1B UBA2 PHYKPL ICE2 SRA1 MYH10 NARS2 TMEM237 RPS9 TLE1 RPSA PRX EXOC3 CXorf38 SSBP3 TSPAN18 NBPF1 CEP76 CDK16 MGRN1 PTER ZBTB17 CTNNBL1 NFAT5 EIF1AD BCL7B CHCHD5 ZFAND6 RAB5B ZNF17 ATG16L1 ZNF473 AKAP8L PFKFB3 ARSA SH3GLB2 ZNF600 MAP3K9 CEP83 SRSF5 ZNF239 WDR20 MTO1 PATJ CMTM7 CLN6 MPDU1 CCDC57 IQGAP3 SUN1 PTTG1IP FAM114A2 ANKRD13D PAX8 SERPINA1 HMBS HMG20B CDCA3 ZUP1 METTL8 MTIF3 SIRAL1 TONSL ARL13B LMBR1L ELAC2 PSMD9 TRMT2B DDX24 NDUFV1 MBD6 PHF1 SIRT7 ALDH16A1 SINHCAF LIMA1 GAS6 ZNF530 VKORC1 RGL2 TNFAIP8 SMPD4 FAAP20 BTRC PRR3 PSMD11 NDUFB10 RECQL4 USF1 TTC38 CMC2 POGZ GOLGA4 NAB1 GATA3 CABYR MKNK1 DPH7 ZNF789 SCAMP3 ZFYVE27 SZRD1 AFF4 CNTRL PARP14 TRMT11 ZNF26 SLC8B1 LCORL ELMOD3 OTUB1 PLD3 SAT1 ZNF219 MTHFD1 RBM23 IL18BP SLAIN2 KIFC3 MLF2 GSN GUK1 PIGQ SLC29A2 ANKRD26 TEX30 CIAPIN1 PTPN6 ANKS6 ZNF202 GPX8 AMOTL1 ZFP64 MYADM SLC38A7 TWF2 STAT1 ATG7 RASGEF1B USB1 CCNDBP1 HSPB1 INTS15 ATRX PRC1 SLC75A1 ZNF584 SETD5 CDK10 ABCB7 MAP3K3 TMUB2 FTSJ3 DDHD1 NPRL2 WASHC5 DCAF11 NGLY1 ZNF444 RUMY2 DRAM2 BCAP29 SLC49A4 RCE1 MICAL1 CLDN12 CFL2 SMYD2 CCDC125 DCTN4 WDR45 MYCBP2 NEMP1 EFEMP1 PRUNE1 SLC41A3 RBCK1 ZNF808 NDUFA5 DNASE1 STOML2 KIAA1549 DMKN ACAD9 NAGK ITPK1 CAMK1 ANK3 MICU1 SGCE AMOTL2 TUT4 P3H1 F11R VPS41 CRYBG2 CIC GNAS PITPNM2 NOB1 NIPAL3 ZNF33B EIF3L CAPRIN2 FUBP1 ADGRL2 NIF3L1 TMEM18 HP1BP3 ZNF320 TENT2 ZKSCAN5 ACAD8 CLK4 CGNL1 PSMB8 SGSM2 PPP4C SLC37A4 PPFIBP1 TC2N C10orf88 MAPKAP1 MFHAS1 INCENP CCNJL RNH1 RFC4 TCF7L2 BRCC3 RFC1 ZNF346 RPL31 FAM20C C1orf159 DLGAP4 C9orf85 ACAA1 BAZ2A UNC45A ATP5MJ UQCC1 APAF1 CXXC1 NDUFA3 CDH1 RNF207 CD47 ZNF692 ZBTB20 MMS19 IGHMBP2 PGS1 CCDC14 PALM GABARAPL1 SSX2IP RFTN1 MCM9 TOP3B P2RX4 MSANTD2 PPP1R18 SNX11 FHIP2B TUBB4A TFPI FNTA GYG1 PDCD6IP PLEKHG2 EI24 FOSL1 DIS3L MTFMT ELP3 GHITM AP1G2 OTUD6B CNPY3 AP1S3 MYO18A RNF13 TYW1 RPS7 POLDIP3 SETD4 IMPDH2 RAB3IP NFIC PPP1R1C AACS PAXX MRPS7 SYTL5 PIGV ACYP1 GRK2 DROSHA CCDC92 MANBA PRMT7 CDC25C MCPH1 UBE2I PAFAH1B3 DDIAS SLC25A28 ZNF638 RAB9A CZIB TCTN1 FOXRED2 AKAP10 PLEKHM2 ISYNA1 METTL17 EPHB4 UPRT C2orf42 ZNF335 RPS8 TUBG2 TCF20 ANKRD6 ACTR10 USP54 KCTD17 NOL10 GALK1 STX2 COX14 ZNF611 COPS4 FAM219B RUSC1 ZNFX1 RAI1 CDC25B YPEL4 IL34 SPOP CNOT3 RAP2C CHMP7 AAAS ZNF112 SMARCB1 ARRDC1 HM13 MOK CBLB CRYZ MKRN2 GPSM3 CFAP157 TADA3 ZNF786 NCOA7 NPNT PPP4R2 SLC25A16 HADHB VRK2 HEATR5A ELMO2 RPS16 NR4A1 METTL26 ECI2 ATG16L2 KLC1 CDK20 NDUFAF7 RBM6 EIPR1 AKAP9 GNB2 ZMYND8 CPQ EIF3B RCC1 ANKRD49 GRB10 GABPA RELA RNF146 HDAC8 SOCS4 ZDHHC16 KAT7 CNOT6 ZSCAN20 SLU7 LZTR1 MED31 RPUSD1 NR1H3 SYPL1 FAM228B RPL29 GTF2IRD1 TUBA1A ANO10 FNBP1 DPP3 RBM12B TLE3 ZBTB21 FAM111B ACADVL ALAD RBM42 SENP6 PHF21A USP19 PTPRH DNMT1 ETV4 GALNT11 PAK1 GTF2A2 SLC37A2 LIAS TNFRSF12A CDC45 CIDEB MOSPD1 ALG13 TMEM14A LUC7L2 MYO9A RRAS2 ZNF331 C20orf96 NR2C2AP ARFIP2 ACIN1 PLD2 ASB8 TAGLN ACP6 APEH ZSCAN25 ADD3 EIF3CL PCGF5 CTC1 BBOX1 TMEM45B RAB29 TET1 MAP7D1 TMEM222 UCK1 MFSD6 FIRRM FTSJ1 MSTO1 PSMA4 RAB1A PARP16 SH3YL1 ZNF317 PPP5C BRD8 DTL DLC1 ZNF512 PBX1 MOV10 RHBDD2 SBF1 C3 CNTROB ZHX3 CAMK2G TP53INP1 ECHDC2 HSDL2 STX5 PRMT2 PPARG ATP11C SPINT2 PKN2 PFKL CLK1 DHRS1 ZNF101 ACBD5 NDOR1 RMND5B SFSWAP CHST9 SNRNP70 PPOX CRBN NOSIP SHKBP1 MTRF1 SRSF11 COPA ZSCAN2 CSDE1 MRI1 VPS72 BTAF1 MBD1 MAP4K4 ZNF532 MANBAL PHB2 CTSB RCCD1 CP STAU1 ATG9A OCIAD1 MKNK2 STK26 CCNJ SUGP1 MEF2C ZNF282 NFYC RPL10A HDAC4 ZFP1 WSB1 SNX25 RASSF1 COQ6 CSTF3 PXK NUDC POLK LRIF1 CMKLR1 TRAF4 QKI ASB3 ZNF614 ANKRD28 TBL2 KLHL42 DEPTOR RBIS EIF4E NFKBIB ZNF260 RNF4 HERC1 EIF3M AAR2 CREG1 QTRT1 UPF3A PPP6R3 GRTP1 YWHAB POFUT2 CEP55 CHTF18 ALG2 MTFR1L EXOG TRMO CERS5 HARS1 PPM1D ZNF780A POC1A SHOX2 CNDP2 SIRT3 SEC24C BCL11A KANK4 UQCRC1 HTRA2 PIP4P2 ZMYM5 ATG4B STRADB RMP64 CCDC12 PIK3CG ZNF23 ARHGAP19 GLT8D1 DCAF16 BRIP1 FMNL2 AVPI1 GAPVD1 COA1 TMEM161B CEP250 C12orf75 RAB35 RHBDF1 RPS13 TNRC6B PSME3IP1 ZSCAN21 ZNF326 EXO5 BARD1 HNRNPC ARMC8 SUSD1 ERBB2 BLOC1S6 HYCC2 C5orf22 ARPC3 GPX3 EPRS1 FGG DGKH SPHK2 SNX16 JMJD4 OGFOD2 SCAF4 SLC66A2 MLH1 RNF126 DCAF10 CDK5RAP1 SIN3B FBXO9 HPS1 TGFBR2 SH3D19 DNAAF5 TMEM127 DERA GFUS CLK2 AP1B1 PRDM15 YIF1A CCDC68 VSIG10 DOK1 CYP2S1 RBM15 UGT8 CLIP1 PSME1 CCDC90B PHLDB2 RPS3 CCDC93 CNOT1 MBNL1 SMURF1 KNSTRN ZNF510 DCDC2 SMAD2 BRD9 ABCF1 FIGNL1 TRAF3IP2 ROBO1 HIKESHI THAP6 KIAA0753 PRKRIP1 SLC26A11 TMEM97 SLC35H1 AIG1 JAKMIP3 POT1 CEP57 TTLL4 HCFC1R1 ZNF655 HELLS RNF111 ZBTB37 DNMT3A TRMT61B MLST8 UBOX5 ERI3 TMCO6 ZNF552 RESF1 NUP214 PPP1CA NAXD MATR3 METTL13 WDR89 NDUFB9 SHROOM3 ZC3H13 UBE2D3 GLYCTK DMPK UGP2 PCED1B NADK DRC4 NR1H2 ZCCHC10 XPO4 DSN1 BORCS5 SPIDR PLCD3 ANKZF1 SMC4 MGME1 ENTPD6 MRPS11 RGS12 MYL6B DPP9 HINFP ANXA2 UTRN SNRPB HNRNPAB ALKBH6 SREBF1 AGPAT5 ANXA11 GGA1 BKGD LUC7L3 ATP9B NBR1 THAP8 NAT9 GORASP2 ERICH1 SLC11A2 CFAP410 NONO TROAP HAVCR1 SERPINB1 CD36 ESRRG S100A13 B3GALNT2 DEDD TMTC4 MAN2A1 PHKG2 PAF1 MACROH2A1 SLC30A5 P4HA1 S100PBP PAK4 SETMAR TMEM218 ATXN2 NSUN6 GAB2 CHUK IDS ZSCAN22 CREB3L3 VPS28 CAP1 BCS1L SPINT1 FAIM MARK3 SORBS1 PSRC1 VEGFA CD46 EME1 ORMDL2 TBC1D16 STARD3 PCDH9 PMAIP1 STAG2 NF2 GPR180 BTBD19 BANF1 ANKRD13A ITPKC LDB1 SNAP47 ATP6V0E2 NIT1 SH2B1 LIN52 GAK CHD7 C14orf93 ZNF84 POC5 TAOK3 RAB3GAP2 AURKB FAM110B GON4L EEFSEC KANK2 SGTA BCL2L14 MAGOH TMEM175 EIF4G3 ACSF2 LNP1 ZNF232 LDAH ZNF124 PI4KB BABAM2 NUP107 NSMCE4A ZNF573 ENOX2 EIF4ENIF1 VPS53 CLTA DNAJC11 KLHL12 MORF4L2 GINS3 BCLAF1 LUC7L TBC1D22A ASRGL1 MGST3 AGAP3 HERPUD2 UTP15 BRCA1 PTPRR SCYL1 SAMD9 RPL15 NUB1 NAIF1 PRMT2IP ZNF416 SLC12A6 NUP58 GMPPA PHF3 SLC2A4RG UQCRH ABI1 FZD6 UBXN6 CIZ1 TAF1C CCNL1 ZSCAN31 METTL25B NT5C3B CD99 FGFR2 RBM39 ACOX2 TM2D1 BFAR RPL18A COG1 R3HCC1L CASP4 PXMP2 LIMCH1 CPSF7 STAT2 IL13RA1 MUC20 DDX39A AP3M1 EPB41L5 RBBP9 PDE4DIP VPS26C POPDC3 SEC31A ABCD4 SLC2A8 EHMT2 INIP ATG13 ZNF200 GRB14 VARS1 SLC31A2 URB2 RABEP2 FLYWCH1 MTCL1 SUMF2 ARHGDIA SLC35D4 CNN2 AMIGO2 TLCD3A SQSTM1 UTP23 COPS3 TCTA PELP1 MBP ASNSD1 STK16 ARFGEF1 CRAMP1 ZCCHC7 COX18 ZFYVE19 SLC1A4 PABPC4 UBAC1 PMP22 SLC25A1 SLK ZNF875 RBM26 RNF10 ZNHIT1 TCIRG1 NCAPG2 RNASEH2B ZNF587 EWSR1 MAX RIF1 TCOF1 RNF123 ARMC6 COPE MAN2B1 ZGRF1 TPCN2 FLNB GGT7 CCAR1 HMGN1 C1orf35 VCF1 PDLIM5 SLC25A19 UBE2T RAD18 MCEE LDLRAP1 MAP4 GAA MED15 DGUOK NPM3 PNISR TUBB2B LAGE3 CYP3A5 GALT HES6 EPB41L1 ZNF235 WDR48 NOLC1 PLOD3 ZNF107 HDLBP HSD17B10 BECN1 PHLPP2 PHIP EBPL ODC1 SLC35B3 TSN HSD17B1 CCDC88C POLB GALK2 ZNF706 PTCH1 NPDC1 KMT5C CMSS1 NEK7 TRMT1 ARIH2 TTC31 SLC43A3 CDK11B TRMT10A STAT3 POLQ CEP295 IRF3 TMEM106C MFF SLFN11 NUP50 ZBTB44 KAT5 LYRM7 VEGFB COQ8B GNPTG GNB1 TNRC18 SPECC1 ABCB9 NUTM2D ANKRD12 EDARADD STEAP4 MELK PIGO SACS GPRASP3 MPV17 BRD1 VTI1A DPH5 SNTB2 ZNF668 DEDD2 ZNF691 GTF2IRD2 NCK2 EBP TPGS2 SMO ZZZ3 ERCC6L2 PSAT1 RAD9A GGA3 TTC3 XPNPEP1 GTF3C2 ALG8 SLC9B2 CD37 TINAGL1 FDPS ZFYVE26 DESI1 RPS6KC1 WDR75 PIGN SP3 UHRF2 LRCH3 CTSC MRPL55 PIK3R3 RGS3 CYB561D1 TMCC1 NCOR2 PTP4A3 DNAJC18 LIMK2 HELZ2 RABL6 ABHD3 SLC39A13 IDH3B BRWD1 EPM2A MRM3 CTR9 PRCC LIG1 METTL16 SUV39H2 KPNB1 MIF4GD BIRC6 UTP4 AP1S2 RANGRF TARBP2 SLC38A9 ZNF827 SYTL4 BCAN FXN IVNS1ABP NLK TOP1MT PML CDC16 TRMU NSMCE2 HSF1 IP6K1 DUS4L MTRFR PRIM1 SLC25A44 RACK1 FBXO38 RNF14 USP25 ERMN EXTL2 UPP1 CELF1 RUVBL2 DST FRMD8 LYPD6B REPS1 RPL35A TMEM263 RAD23A YDJC HMMR MPHOSPH9 INTS12 CLCN7 DCP2 KCTD7 RUSF1 SUB1 FAM156B CREBZF PIF1 NPIPB5 TMSB15B PUM1 TNFAIP3 CENPO PLEKHH3 DDX56 MFSD8 ZNF276 SAFB2 NDEL1 ALDH1A1 OFD1 SPRY1 KRIT1 TJP1 SAYSD1 WDR62 HNRNPH1 PATZ1 PSPC1 TRNAU1AP FAM133B EEF1AKMT3 CCNC RAD51 SPINK5 MAPK3 TAF1 DGKQ KPNA6 COPS7A ZNF708 WDFY3 CARD8 RHBDD1 HMGN2 SFXN4 SLC12A9 PABPC1L KDM2A THUMPD2 PRR14 DSE ATF7IP2 ZNF680 CHD6 CTNNBIP1 CD44 NCKIPSD INTS4 ZNF160 KXD1 LARP1 CENPE RAD52 ILK XYLT2 TOR3A NR2C1 KAT6B CD55 PCDH18 DAG1 SNRNP25 KNOP1 ZNF605 ST6GALNAC6 PRSS1 HDAC6 TCF25 ECSIT LRCH4 LRRC27 TMEM161A DDX11 ARMC10 ARMCX6 PIGT KBTBD4 ATP2A2 PTPN4 PMS1 ANKS3 LYRM1 CHMP2B AFMID WDR6 DXO MAP9 ENTREP3 LYSMD4 KMT2A MRTFA ANKEF1 PEX11A ZNF718 ZNF226 NCAPD2 AGAP4 PLPP5 MAD2L1 RWDD2A SULT1B1 ADCY3 FLII VCPKMT LETMD1 VEZT AHDC1 DCAF8 DEF8 BRMS1L PRSS12 LTBR CHTOP UNC93B1 BIVM PIGH APBB2 HPS4 BCAT2 SSH1 EDRF1 RPS4X AHCYL1 TMEM53 UBL7 ZBTB49 SNX5 AKT2 PCED1A COBLL1 AAMP SLC66A3 FAM53C ZNF329 CUX1 IFT20 TMEM98 XRRA1 NPHP3 TEDC2 RB1CC1 GRIPAP1 CSF1 TSLIG3C ANKRD27 PPP1R13B RTN2 KLF6 TRAPPC13 ATP6V0B KHDC4 NKIRAS2 APOBEC3B RPS27A CS MAPKBP1 RPS28 SLC35A4 LEPROTL1 RABEPK TCFL5 TJAP1 ZRANB2 CTNND1 PCDH7 ZNF415 KCTD10 KIF22 PPP1CB FAM120C PTPDC1 TMEM254 FBXO22 ZDHHC12 PPP2R3C ABCB8 TGFBI GPS1 SHLD2 ANKRD46 ZNF121 LBHD1 MIOS GPR161 SDCCAG8 ATP11B VAMP7 RBM41 AIMP1 YWHAH PHGDH IFT122 DAXX MRPL27 ADGRL1 RIC8B DUT DECR2 MXRA8 TNIP1 ZNF189 HIF1A TRIP12 ZNF195 TRIB3 ZNF615 PTGR2 STK40 MSMO1 MRGBP TMEM39B ST6GALNAC4 TCF7 CAPS LARGE1 MEIS1 CNOT10 FAM111A IFT22 D2HGDH ZNF711 BBX AFF1 MCM7 GTPBP8 FSAF1 ACOX1 TMEM144 RPS25 TSEN54 EXO1 ATG4D RNF38 RIPOR1 TELO2 DDX55 MVD SIPA1L1 TMEM248 AURKA C2CD2L TNK2 PLXNB1 RNF44 SH3BGRL DTYMK TINF2 SMAD4 ECT2 ARL4A DZIP3 AMDHD2 UROS HIBCH FDFT1 MTF2 MINDY1 TP53 ID2 KLHL8 OGFR EDNRA RASSF4 FUBP3 PPHLN1 FOXRED1 CAPN10 ALB WDTC1 TIMMDC1 CDK4 NOL3 SHPRH LRRC8E F11 FPGS UBN2 ANAPC10 STYXL1 PNKP DHCR7 ORMDL3 MYL6 TCF3 MRPL42 POLE2 BMP4 DCBLD2 MICAL3 TNS3 R3HDM1 ARHGEF39 SLC50A1 ZFAND2B MKLN1 BACE2 SLC25A33 TBL1X THTPA SECISBP2 RBM25 HEATR6 ATP8B1 POP4 KIN TMEM39A ZNF142 IREB2 HIRIP3 TKFC ZNF33A TFPI2 TMEM267 MRPS22 ZBTB35 MOSPD3 BIRC2 TNNT1 WDR27 PLEKHB2

Column: 41418_2024_1267_MOESM15_ESM.xlsx-Sheet_1-Unnamed_2
Genes (2008): HMBS TMEM234 STRADA NUP153 TULP3 RWDD2B CD40 LPAR2 ARL16 MBNL2 MST1 TRIM11 TM7SF2 REV1 CLEC16A FCGRT ABHD14B IGFLR1 VPS54 TSLIG2 NT5C2 BAG6 PLK1 GNB1L SLC25A44 XRN1 FANCA RBMX AGPAT5 RNF43 TMEM8B POR ABCB8 WBP1 CD55 LTBP4 C14orf132 HMGCS1 OPTN SLC39A7 ZMYND8 TOP3B CNPY3 ZBED6 PHRF1 DNAJC22 MAPDA ATP11A GUCD1 DLD ZNF680 USP14 ZNF146 METTL17 ANKS3 CLCN7 FGFR1 GK AHCYL1 CCNA1 PSME3IP1 COBL CLDND1 XRCC6 AKR1C1 TOE1 MAPK13 MIOS ADAM19 ZKSCAN5 MAP2K7 THTPA ZNRD2 SMPDL3B CRBN RPN2 THSD1 FIP1L1 SSH1 APOBEC3G USP32 TSLIG1 FAM193B ADPRH SUN2 ANKRD18A PIGF MAP4 WDR25 TUBA1A PCSK6 LRRC14 SLC66A2 TKFC SERPINB8 DRG1 ZNF638 TMEM9B RER1 PAK1 ACSL4 UBN2 NEIL1 PLEKHJ1 INSIG1 PLEKHM2 HPS3 TRAPPC10 LCLAT1 ACAT2 ERMP1 IFNAR2-IL10RB KIAA1217 PLD1 ZNF692 UBXN1 M1AP NARF MIS12 TMEM141 GALT CUL9 CCDC66 DHX30 NAP1L4 FASTKD4 PRDX6 DOCK9 MPRIP DEPDC1 MEIS1 PIMREG SOBP ASCC1 PPP1CA CARM1 ARPC4-TTLL3 PHF21A SREBF1 ELAC1 ALDH7A1 MTG1 ETFRF1 DPF2 NOSIP ZNF16 MCOLN3 STOML2 DRC10 CASP8 CDKN2AIP MRPS7 WRAP73 SLX9 NADK CBFA2T2 PMS1 SLK SMPDL3A AFDN GNB2 FAM53A KLHL18 MAPK3 METAP2 TMEM127 NME3 BICD1 FBXO2 PAX6 PDLIM7 PBRM1 CASP9 TMEM219 PLEKHO2 NSMF EEF1D C5orf34 NIN ZBTB25 PHLDB2 GPS2 RHPN1 EME1 HLA-B TTC31 LUC7L3 ABITRAM STRAP METTL5 PTBP1 CAST CCDC14 KTN1 CLEC2D METTL23 GSS S100A16 SDCCAG8 AGAP3 PRKAB2 DMAC2L RAD54B MATCAP2 POLR2G ATP5MC1 HNRNPC PREPL FXYD6 ANKRD49 PIGG KANK1 MTA1 BCL2L2-PABPN1 PCED1A INTS13 COMMD7 ATP6AP1 DDX11 ARAP3 EDRF1 ARRB2 GNPAT SUPT5H ZNF616 EIF3M NOB1 CNTNAP3 ASXL1 NPR2 SETD4 AGPAT3 ZNF772 RALGAPA1 CD320 KLF12 AIRIM CCHCR1 NUMB ZC3H12A MTMR11 BAZ2B PBLD ATP5MK SEMA4B SLC6A6 MICAL3 NDUFAF2 TSN HTATSF1 PDLIM3 HMGB2 UPF3A TANGO2 CTNND1 SLC44A2 A4GALT ZNF527 WDR62 PPT2 MIA3 GABARAP DDX23 NIF3L1 SECISBP2 DDAH2 ACIN1 NECAB3 TNFRSF25 CHKB ZNF343 ZBTB7B RFC5 ZCCHC17 WWC1 LRR1 RTL10 EXTL2 VPS13D TLE3 PATJ YIF1B FMOD TPP2 POP5 RTEL1 RNF39 C21orf58 SPEF2 HMSD CCP110 NIPA2 ZNF263 ZMYM5 TMEM143 DLST ARRDC1 CTSA GOLGB1 GRIN1 PRPF31 CLTA KIAA1549 TTLL3 OFD1 NRL LAS1L NUP107 VEGFB ANKLE2 SLC25A16 IL17RC FAM114A2 LRRC34 CIB1 CARD19 POLK GALNT11 CDCA7 MTMR3 TPM2 MRPL38 DLEC1 NR1H3 CHD9 FAM24B RACK1 FYCO1 NEO1 PHLDB1 PPP6R2 MTIF3 FBH1 TIRAP GORASP1 GUK1 METTL26 EMB TRMO RUSF1 NUP58 AXL NFIB TINF2 MFF ZDHHC4 STARD3 SNCAIP EIF1AD RPL17 PTP4A2 DMAC2 CGRRF1 BICDL1 SH3GLB2 NSMAF PLEKHG4 DVL1 PDLIM2 BIRC3 NINJ1 FRYL CCNH HNRNPR RPL22L1 CIAPIN1 PFAS EML3 PCID2 HIVEP3 PQBP1 RBM15 PEX10 LONRF3 BAIAP2 GGCX MATCAP1 RESF1 SEPTIN9 HMOX2 ABCF3 RNF126 ATP13A2 PICALM CCDC88C TSPAN15 STK40 YIPF2 CLDN12 VCAN FKBP11 TEX22 FYRD1 RPS25 SETD5 RNF125 MRTFB CEP295 YPEL3 HAGHL FLNA KDM2B PKMYT1 CMTR2 ZNF26 MXRA7 TUBGCP4 PPARGC1B INCENP MAP3K12 SLC5A6 NFAT5 SLC24A1 PHF3 SUSD3 DOCK3 THEMIS2 TRERF1 PPA1 RAB27A DIS3L SLC22A23 CARD11 OXR1 COQ9 L3MBTL2 CLIC1 PNMA2 SKA3 PHETA1 CHCHD4 SLBP SYT3 ZBED8 COX6B2 LTC4S CDC25A ANK2 UBE2G1 AFAP1L2 MSLN WWC3 ILF2 LEMD2 CRACR2B ANAPC5 HDGFL2 CD46 SUMF2 MSANTD2 MROH1 ZMAT3 RPUSD3 BZW2 EXOG HFE CUZD1 RAB24 DCXR TJAP1 ADAM10 PLOD1 PDE4DIP TRIM26 EIF2D CLMP ZNF707 ETS1 RNF146 SNRPN MICALL2 ARF5 SCAMP2 MACF1 DPY19L4 USP37 PTPN2 CD99 FKBP7 RBMXL1 RBM39 TCEA2 TLCD3B ANKS6 MED24 RNH1 MATN2 SPRY4 TMEM108 ARFIP1 ATG7 MYCBP2 SSR2 TAFAZZIN HMGA1 NGLY1 MYLK PTGR1 MBNL3 ESRP2 LRP8 EIF4A1 USP53 ADGRE5 ZNF746 ZBTB38 FAM221A KMT5C FBXO38 PORCN GLT8D1 WNT2B TSLIG3C RABGGTA TRPC1 CENPO F11R ZC2HC1C ARHGEF10 PTPRE AP1S2 OXSM CAP2 PUSL1 TFPI2 FKRP DARS2 IFT80 DGUOK TM2D3 CARS1 DDR1 PRRG1 TINAGL1 TPD52 SHC1 RAD50 GATM ST7 NAT9 ATG16L2 SPINT1 YTHDF2 ZNF644 CACYBP SLC35A1 GNMT CHTF18 ERICH1 C19orf12 ECT2 THRAP3 ANKZF1 TCTA PLOD2 USP34 WDR53 SLC46A1 SLC7A11 EXOC3L1 STX2 ZNHIT1 TRIM22 MYO9B MTX1 P3H1 AKAP8L MAN2C1 NOD2 RBIS RBM26 MAGED4B TMEM79 NDEL1 E4F1 POLR2J3 SLC35B3 WDR75 TRAF5 PRUNE1 SEC31A TNIP1 SEMA4G SMARCA1 QTRT2 LAMA3 EFHD1 TYK2 ARAP1 EIF1 ERMAP RBCK1 NECAP2 CENPL MOCS2 HSPBAP1 PPP1R35 ESYT2 STAU1 YIPF1 VPS33B CSDC2 DDX19B SOCS4 PSAT1 ATP5MF CFAP157 USO1 BCS1L NMB TSEN15 C1orf159 APOBEC3B NAXD P4HB COG7 ATP5MF-PTCD1 PIK3CB MYEF2 PRELID3A B3GALNT1 DGCR8 MOV10 CRYL1 ZNF222 NELFA DMKN PIK3R4 DELE1 ITGAE DTX2 MAP3K7 JMJD8 METTL13 ZNF584 NASP NTM RBP5 PTPRS PLAAT4 COQ8B CENPN OSBPL8 TAB1 ZNF274 CTBP2 MTARC2 LSM12 RHBDF2 IQCB1 STARD10 KIF13A IMP4 RPL18 RAB34 NICN1 PANK1 DPP9 PLEK2 PARP10 ZNF107 EPB41L5 BBLN HDAC7 LTO1 AGAP1 CPT1B DGCR6 CHD3 DDX39A TAF1A ARIH2 ZNRF1 CENPS PIDD1 TOMM40 PDLIM5 MIEF1 PRMT5 CENPS-CORT ZC3H11A RPS24 MAP4K4 TSTD2 CDC16 KCTD13 PFDN5 SYVN1 RNF4 HEATR6 AKTIP WDR91 NTPCR TP73 NDUFB5 ABLIM1 C1RL ZNF33B MORF4L2 ZNF142 CDIPT MRE11 MATR3 MTIF2 GET1 PARL FAM120B DDX51 AUP1 PTPN18 ANXA4 TUSC2 SNX5 NSUN6 SLC25A5 CUL7 ODF2L ACSL3 TRMT10A PRMT2IP EPHB2 RNF217 GPR85 INF2 SCYL3 NAIF1 CSNK1E NRSN2 PPP6R3 CPSF7 SLC7A6 TRAPPC2L SRPX PDGFA BIVM MRPL55 TSC2 DDX41 BBS1 SRPK2 ANO10 PABIR2 PRKACB LIMCH1 KDM8 DAG1 INO80B F3 MINDY3 ACBD5 RARG ARHGEF9 GJC1 SRSF5 RNF10 EP400 RNPC3 CSF1 TYMP BTBD19 RIC8A DRG2 CYP11A1 SDR39U1 GLCE SH3BP1 PPIL2 IDH3B NEURL4 S100PBP COL8A1 AMD1 PPHLN1 TRAF2 TAF1C HSD17B10 ZSCAN31 PRDX5 TGFBR2 SLC12A4 TRMU SRRT BRD1 CPOX DRAM2 OGDH TGFB1 BICD2 RALGAPA2 VIM KLF8 MAGI1 HDAC3 RUNX1 ATP13A1 RGL3 YARS1 POFUT2 XPNPEP3 TRIM17 TCF12 AMY2B TNFAIP3 DPP8 REPS1 C1orf167 SAP30L THNSL2 PRRC2C WARS1 PSMD4 MIB2 LOXL3 PPM1M TEPSIN ACBD4 RASSF7 FGFR1OP2 SLC25A28 PPFIA1 RPL7A RWDD3 IL17D LITAF TARS2 DCTN2 GRK4 HMGN4 DYRK3 PLEKHH1 GON4L PPP1R12A EFHC1 ALPK2 POLM FARS2 ANXA9 ATE1 C1S ZNF516 NKIRAS2 ZNF711 CSTF3 EMC2 PFKM TSEN2 LRRCC1 TRIM16 SNX15 GLIS3 SLC20A2 RALGAPB CUTA ZSCAN18 GAK EFEMP1 WAC GLG1 NFYC SEMA3B ZNF436 MKNK1 ARMC5 PCBP4 OTULIN SLC50A1 ZNF346 HTRA2 EIF2B4 NPIPA9 NIFK DOC2A RPS3 SCRIB NPRL2 STRC FBXO9 ITGB1 EIF4E2 ORMDL1 KDM6A NUP62 RNF44 PRPF40A ZDHHC2 NELFCD LCOR MTFR1L FGD6 OPLAH DUSP12 ANKLE1 NRG1 DNMT1 BACC1 TUBGCP6 CD74 ZMYM6 GRB10 CRELD1 DTYMK RBM3 ATP2C1 TNFRSF6B NR4A2 MPHOSPH9 NUP50 CDK10 SPPL2B NSMCE2 NR2C2 HNRNPH3 NCOA3 C1QTNF6 PLEKHG5 ANXA3 NAGK USB1 INTS11 TMEM175 NOL8 PILRB XRRA1 POLR2B KANSL1 SIRAL2 SCNN1A CEP97 PHF11 QSOX1 MGAT1 ACSS2 PDZD4 PITX2 KLC4 TGFA ZC3H13 PRMT2 GDA TMEM117 SEPTIN8 HEG1 NR1H2 B4GALT4 NISCH PPFIBP1 CEP44 MAP4K2 SOD3 GYG1 FOXRED1 TSC22D4 BEND7 SEC24C ACADM CIZ1 POLR1C PGBD1 ARL6IP5 NQO2 MFSD2A ZBED11 NOL10 TSC22D1 PIGN CYLD RPLP2 ATP5F1E MBD1 INTS4 APEH MOK NOC2L PCK2 MARS1 ZNF550 FBL SPNS1 ITGB1BP1 UFD1 NRBP2 MRPS25 UNC119 DNAJB12 PASK ARMCX2 TBL2 LIPA NFIA ARID3B DLG5 R3HDM1 HSD17B6 MUS81 HDLBP OGFOD1 CNOT1 PALM2AKAP2 MAML1 GRAMD1A MCRS1 SPSB3 ROBO3 MARCHF2 TMEM150A MEAK7 HCN3 DCAF6 ADISSP ADGRL2 CLK2 NUP85 XAF1 AKIP1 ARPC4 DAB2IP SLC41A3 AP1G2 TSPOAP1 SRSF4 HIRIP3 PHIP RAP1B NDUFAF7 PIGP MARK2 WDR27 DNAJA4 PPIP5K1 SLC2A6 GSDMD SPHK1 PSPH CD47 FAM219B RELA A1BG GSE1 DMTF1 GBA2 CDK5RAP3 TACC2 PTPN3 BET1L TAF10 MICAL1 QARS1 ZNF468 KAT6B FXYD5 RAP2C GGT7 KANSL2 SLX4 MAPKAPK2 INPP1 SYNE1 SCAPER MRPL32 SELENOO RPS6 ABCA2 YJEFN3 SGO1 RPL23A DAB2 DNAJC10 TTC7A CHCHD7 JUP MID1 POMGNT1 DERA TBC1D25 C1R PSRC1 SLC29A3 NSUN4 OGFOD3 CTNNBL1 YDJC PHC1 SNX21 FSAF1 IFI27L1 USP39 ZNF227 ZBTB21 ZNF91 RNFT1 KPNA1 HEMK1 SMUG1 DMD GLYCTK POMT1 PHF10 RFC2 SNX14 OBSL1 OGFOD2 CHN2 DXO EBPL ALKBH4 LRRFIP2 IGFBP3 KAT5 SAYSD1 PLAG1 ACLY PRUNE2 RBX1 CLN3 IMPDH1 ALG3 TDRKH WASF3 NDUFB10 CLDN7 ASB1 TM7SF3 SETDB2 GTF3C2 COQ2 VPS45 VTI1A PCM1 ELMOD3 SLC25A26 ZSCAN26 AP2A2 MCPH1 FXR1 PRR3 VSIG10 MRPS28 NIT1 ZNF708 TNS4 ZNF33A ZRANB2 TMEM161B ZNF783 ARMH4 RSPRY1 TTC14 RPS6KB2 FMNL1 PRKRA PMS2 MYD88 NF2 MRI1 NUDT12 DPH2 TWF1 CERS5 TNNT1 PTPN12 SS18 ATP5MC2 PNISR PRODH ANKRD29 ZNF480 BDH2 SSH3 ABI1 GLMP KDM5C ZNF345 ZDHHC16 POLR2J2 MLST8 ZNF23 ZNF655 TBCA ITGB3BP KPNA2 APLP2 MTMR2 TRIM45 TTLL4 EPB41 DPY19L3 IL17RB PDCD2 THEM4 PANX2 UBE2V2 APEX1 MFN2 WDFY2 ARAF ASAP2 PRKAR2B SARM1 TNIK TCERG1 ALKBH2 IFT43 ARF3 CCPG1 NFIX NFU1 PRSS16 UTP11 CLSTN1 ROBO1 RASSF4 CIMAP1B APBB3 WSB1 RBM27 N4BP2L1 ENGASE RWDD4 TJP1 TAF6 CAPRIN2 PTK2 LTAP1 MVD MAP7D1 SEMA6D APOL3 GTF2IRD2 RPL13A ATG4B WDR37 GADD45B TRIM29 CCT8 LARS2 SEC62 PRAME CHRD LSR HLCS PGGHG KLF6 NEMF POLR1H ANKRD10 ZNF202 TPCN1 USP33 CRIP2 AP3D1 EXOC7 LRRC75B TRAPPC6B KIF15 KMT2C RCAN3 PAXX GABPA AP4B1 AFTPH PC DOLPP1 LIN7A LRRC42 CDK16 SCYL1 SULT1A1 ORC3 TMEM25 GSN ZNF254 MYO6 NSUN5 YY1AP1 PTPN4 PARP9 SEZ6L2 CTIF TP53 RNF167 BANP MRM3 ATAD3A RNF31 HPS5 IFI44 MTRR ATP2B4 SEC22C PLXNB1 EFNA1 ZNF225 TMUB2 ATG4D MRPL47 TLCD5 TTLL5 BOD1L1 CAPN10 SF1 CHAF1A KCTD9 DESI2 IGHMBP2 HNRNPH1 USP19 GALNT3 ZNF320 FNBP1 DNALI1 GGA3 SLC12A9 PWWP3A PCYT2 HDHD5 RNF38 NREP SPAG9 TLE2 MAPKAP1 SLC25A1 LGR4 PXK TMEM260 HYI RBBP8 SCAMP5 EVC TPM1 IL18BP CHLSN POT1 PRKRIP1 DOK1 CDC27 POLE SBF2 SHE MOCS1 TRIM33 CD151 DGKA TTC36 HGS HMBOX1 ZNF749 SRRM2 TMBIM4 TRAF4 ZNF248 SYS1 PPP3CB PNPLA3 TACC1 SAMM50 APH1A HDAC8 SLC35H1 NKTR DLG1 ETHE1 ZNF17 PLCL1 KANSL3 CCDC82 ZW10 FERMT2 KRI1 PUS1 FN1 FSBP LAGE3 FAM133A TPD52L1 LZIC MYOF SRSF6 SLCO4A1 YAP1 RPUSD1 COA1 DUS2 MBNL1 CIDEB ARMCX5 SLC26A11 MINDY1 RHBDD2 SLITRK2 SMG7 SETD9 SPATS2L COMT CETN3 PPP4R1 VMA12 OLFML2A CP IMPA2 ARHGEF2 RUBCN FAM3A CCDC51 ENTPD6 CDK5RAP1 MET SEPTIN2 CDCA7L PARPBP PPWD1 FAM111A FLNB U2AF1L4 AKT1 CTU2 C6orf136 WDR90 PTGR2 TRIM41 AIF1L DNM1 COPS8 INO80C PALS1 LDLRAP1 SLMAP YPEL4 RAI2 EDA UCKL1 STAT3 ZFYVE27 ZFYVE9 KRABD4 RECQL RUSC1 KIF9 MYEOV ADGRE2 PREB SLC2A11 LSM5 TRIT1 PAN3 CTDNEP1 NPLOC4 MTRF1 ZNF808 TIMELESS POPDC3 KCTD17 ADD3 ZNF287 CPTP APCDD1 MIA2 SEPTIN7 TRIP11 ARMC8 COMMD3 FTL ZNF195 ENTREP3 CHIC1 RPS28 RGS12 GMPPA DUSP18 PTCD1 SLC25A29 DMBT1 ASB8 DMRT2 DEF8 EIF4G2 ARHGAP29 CHTOP ALAD RETREG3 ABHD12 CASP2 RPA2 ZNF205 PAN2 CDA PIGQ ZNF239 MDH1 MYC NFYA HAX1 NID2 PNPLA8 MGME1 GCH1 LLGL1 UGP2 CAPS SGPL1 IST1 VPS28 GFUS TTYH3 ZNF200 RBM5 RSPH3 DBNL DHX9 TBL3 HACL2 ERI3 NCOR2 MARK1 SMARCB1 BCAR3 CLIP1 CNTNAP3B OSBPL3 SYTL1 HERC6 HEATR3 E2F6 MICAL2 ELMO3 HSD17B4 SLC37A4 ZNF691 CNBP ABHD5 ZNF695 DENND10 SLC9B2 UROS NAT1 VPS29 YIPF3 NAV2 PSMG1 PPP2R5C JKAMP STAMBP CHAC2 CCNB1IP1 ZNF3 HPS1 CKMT2 STK26 SERPINB1 INSR PIF1 IKZF2 ACAP2 PTBP2 SHMT2 KIF1B ERCC8 KLHL8 ZFAND5 PSMA4 ANKHD1-EIF4EBP3 NDUFA13 NRCAM SAE1 LIN9 UBA1 BCAS3 AKAP9 ANO7 DET1 IFNAR2 KIAA0753 PPP1R3E TRPC4AP FHOD3 STIM2 USP11 CHD8 ACSF2 CHRNB1 TMEM258 CEP170 EIF3B SASS6 RO60 SLC22A17 LIG3 TGFBI IVNS1ABP C12orf76 CPNE1 GALNT14 TBC1D31 NEK1 DUS4L SNRNP70 APTX TFCP2L1 RBAK LUC7L KLHDC10 ZNF714 SPATA33 NSMCE4A SEPTIN11 RNASEK IRF5 GSTZ1 ACSS1 TLDC2 ECHDC2 CBY1 TRIM68 NFE2L1 BRSK1 VKORC1 HNRNPA2B1 PIGT PPM1D ZFAND4 PRP4K FDXR GCDH MYOCD HMGN2 MT1X RNF216 ZC3H4 GTPBP3 TRAF3IP2 DCLRE1C STIL EXOSC9 SPATA20 HP1BP3 TNFSF10 IL15RA KLC2 ZBTB49 ZNF34 ARHGEF11 DCTN1 LETMD1 PLXDC2 DDIT3 RPL32 SCAMP3 RIMKLB MYO9A PDCD6 SPATS2 ABCC5 ZNF37A FUCA2 PTPN6 USP3 BIRC5 GNL3 ZCCHC7 CC2D1B TMEM243 SRA1 TTC3 FTH1 UBE2D2 MXD3 GEMIN6 PGLS UCHL1 PDE3B JADE2 PID1 PGPEP1 SS18L1 SEPTIN6 POLD2 TUT4 TDP1 PABPN1 PSMC5 ZNF823 RASA1 REC8 MTHFR ASRGL1 MVB12B CLDN15 CTC1 RPAIN C9 NAA80 AGRN CD274 CAMK2G ATXN2 EXOSC8 TECPR1 VCPKMT KYAT3 STYXL1 PPP5C FNDC4 PI4KB TRMT1 ARFIP2 MYO15B DNAH14 GFM1 RPL37 CTSC NUP98 FRMD4A LGMN ANKHD1 GLUD1 WDR19 MRNIP THAP9 XPO4 ABHD17A GANAB RNF181 FDPS MINK1 RHOBTB1 ZNF559 TMEM59 YPEL5 CD68 TCF7L2 CD44 UBP1 NUTF2 PHGDH TOR3A CCNL2 AACS VPS26C CCDC25 BIRC2 TMEM255A SPTAN1 CEP78 TSPAN14 SAP130 RPS9 GULP1 FAM13B OCEL1 ANKRD11 SLC12A6 IFNLR1 NDUFV3 ZNF529 ZNF615 PLSCR3 GAREM2 NCAPG PRPF3 TMEM43 KHK SETDB1 CYTH2 DHCR24 DHODH NBPF3 SIRT7 RUVBL1 UBE2Z ANXA11 MBP SLC46A3 ITPRID2 BDP1 EXOSC3 MSTO1 AP1B1 ALKBH6 ALG13 S100A13 BMP1 MBD6 SLC6A9 TMEM53 ZNF7 RREB1 MRGBP SAT1 MPDU1 TUFT1 CSF2RA DDB2 ITGA7 FXYD6-FXYD2 COQ5 ARHGEF7 MED12 GAR1 IRF3 TBX6 GLS2 CAMK2D RPS2 TLE1 TRPT1 EIF4G1 IL4I1 USP8 EPS15L1 LTA4H SP110 ZYG11B SIGLEC11 CYBC1 DHRS1 UBXN4 VPS37A LRIG2 LIG4 POLR3GL FOSL1 RPE MPV17 SUGP2 NOP16 DNAJC2 MFAP3L RHOT1 LYSMD4 RRP15 JOSD2 RPL10A MYLIP GPS1 PER3 YJU2B DZIP1L SLC29A2 PKD1 MTNAP1 TRMT2B WASF1 UAP1 DNM2 USPL1 DCAF11 AFF1 PLEKHA1 ACAD8 IDH3A ZCCHC24 FAM171A1 CSPG5 RIC3 ABCC10 ZSCAN23 LBHD1 FUS SIGMAR1 TUBB3 SERPING1 ADPGK KCTD15 PTK7 LRRC75A RPL17-C18orf32 SIRAL1 NSD3 CTDSPL CCDC24 TESMIN C1D GPRC5B PFKL ZNF514 MITD1 TRO GLOD4 RWDD1 TAF1 TOR1AIP2 CCDC12 KIF21A DYRK1A COMMD4 OGG1 ZNF177 ERVMER34-1 RABGGTB CDPF1 DNAJC5 ITPKB RASSF8 SMTN SNRPA1 ADAMTSL4 B3GNT4 LDLRAD4 TRIP6 STEAP3 PSMA6 PGS1 MLPH HDAC1 ZNF83 PCSK9 CSGALNACT1 IMPDH2 NAB1 FRMD8 ETS2 SVBP TMEM45A SPDL1 BOLA2B KXD1 TMEM200A CRYZ ST6GALNAC4 DUSP19 SLC12A8 HMGN1 LENG8 INO80E PARP16 C16orf54 FASTKD1 CIAO2A CENPT ING4 EIF2B5 PPM1K BICRA SETX CCNL1 SLC75A1 SMAD4 VPS72 SYT15 ITGA6 HMGN3 BTBD1 GDPD3 EXD2 ROGDI ANKMY2 SLC3A2 AHRR BCL7A ALDH6A1 FBLIM1 NCAM1 PMM2 EI24 PBX3 HYAL3 ARMCX3 MARK3 RPS27A PITRM1 DSN1 TRMT61B WDFY3 CMC2 SLC27A3 PIGV TBC1D2 PATZ1 TMSB15B POLL FAM120C ZNF506 UBE3A CDC25C ELP5 TMEM169 RFNG ATP5F1A RABEPK ANKRD6 ARL6IP4 NR4A1 CASP1 ATL1 FBXO21 CFAP410 RAPGEF1 YIF1A SMARCE1 IL15 KIFC3 PRRT3 CBLL1 CORO6 SPEG ANTKMT KRT8 METTL6 TSTD1 SPRYD7 ZNF226 SFI1 ANO9 COPS7A DPP7 ADGRL1 BMI1 TBC1D16 CATSPER2
